Source: Rummagene, which extracts columns of genes from supplementary tables. Genes are given as human symbols even where the study used another organism, and not in the table's order.

Genes (12): ESR1, CLU, MUC1, ERBB2, CDKN1A, NCOA2, SERPINA3, C3, CDH1, GATA3, MYC, PGR
Column: 1476-4598-9-263.nxml--Sin3A_Responsive
Caption: analyzed for regulation by Sin3A, resulting in two groups of genes shown in Table **1**  Sin3A regulation of genes associated with breast cancer or estrogen receptor signalingCCND1CCNG2HMGB1KRT18KRT19MAP2K7NCOA3NME1PIN1SERPINB9TFF1TGFATOP2ATP53

Genes (14): TGFA, TFF1, CCND1, KRT19, KRT18, TP53, NME1, HMGB1, NCOA3, SERPINB9, CCNG2, MAP2K7, PIN1, TOP2A
Column: 1476-4598-9-263.nxml--Sin3A_Non-responsive

Paper: PMC2956731
